Paper: PMC5451310
Gene lists read by software from the paper's tables and supplementary files (Rummagene). Names were converted to human gene symbols, whatever the organism studied; row order is not kept.

Column: v1.xml-Table_3-Gene
Genes (8): AFF1, CRYBA2, KRABD3, COL6A1, GAPDHS, SLC28A3, YOD1, SEL1L3

Column: v1.xml-Table_5-Gene
Genes (6): CCDC13, COL6A1, YOD1, SEL1L3, SLC28A3, QSOX1
